Paper: PMC12182784 (part 1 of 2)
Source: Rummagene, which extracts columns of genes from supplementary tables. Genes are given as human symbols even where the study used another organism, and not in the table's order.

Column: BLOODA_ADV-2025-016180-mmc2.xlsx-6_UP-Transcript
Genes (1603): AARS1, AASDHPPT, ABCB9, ABHD11, ABHD14A, ABO, ACAA2, ACADS, ACADVL, ACAT1, ACBD7, ACOXL, ACSS2, ACTMAP, ACTN4, ACVR1B, ACVR2B, ACY1, ADA, ADAM22, ADGRL3, ADISSP, ADM, ADM5, ADPRHL1, AEN, AFMID, AGAP1, AGBL5, AHCY, AIG1, AIMP2, AIRIM, AK2, AKAP1, AKAP19, ALDH18A1, ALDH1B1, ALDH1L2, ALDOA, ALG1, ALG3, ALG9, ALKBH7, AMACR, AMPD1, ANAPC11, ANKLE1, ANKRD13B, ANKRD16, ANKRD20A1, ANKRD28, ANKRD34A, ANKRD37, ANKRD54, ANKRD9, ANLN, ANO7, ANPEP, AP1S1, APOL1, APOO, AQP3, ARF1, ARHGAP11A, ARHGEF12, ARID3A, ARMC5, ARMC6, ARPC5L, ARV1, ASF1B, ASIC3, ASL, ASNS, ASPM, ATAD2, ATAD3A, ATAD3B, ATAD5, ATF4, ATG4A, ATIC, ATP13A1, ATP1B3, ATP2A2, ATP5F1A, ATP5F1B, ATP5F1C, ATP5F1D, ATP5IF1, ATP5MC1, ATP5MC3, ATP5ME, ATP5MF, ATP5MF-PTCD1, ATP5PF, ATP6AP1, ATP6V0B, ATP6V1F, ATP7B, ATP8B2, ATRAID, AUNIP, AUP1, AURKA, AURKAIP1, AURKB, AVEN, AVPI1, B3GALNT2, B3GNT5, B3GNT7, B4GALT2, B4GALT3, B4GAT1, B9D1, BAG1, BAIAP2L2, BATF2, BCAP31, BCAS1, BCS1L, BDKRB2, BEND3, BHLHA15, BIRC5, BLMH, BMI1, BMP1, BMP2, BMP8B, BOLA1, BOLA2B, BOLA3, BOP1, BRCA1, BRSK1, BSCL2, BSG, BST2, BUB1, BUB1B, BUD23, BUD31, BYSL, BZW2, C11orf24, C11orf71, C15orf61, C17orf58, C19orf44, C19orf53, C1QBP, C1orf122, C1orf35, C1orf74, C20orf96, C21orf58, C2orf81, C3orf52, C4A, CA13, CA2, CACNB2, CACYBP, CADM1, CADPS, CALML4, CALR, CALU, CAMK2N1, CAMSAP2, CAMSAP3, CANT1, CANX, CAPN5, CARM1, CARNMT1, CASP10, CASTOR2, CAV1, CBR1, CBS, CBX2, CCDC112, CCDC117, CCDC124, CCDC137, CCDC138, CCDC150, CCDC163, CCDC34, CCDC47, CCDC51, CCDC78, CCDC85B, CCDC86, CCNA2, CCNE1, CCNE2, CCNF, CCR1, CCR2, CCSAP, CCT3, CCT4, CCT7, CCT8, CD151, CD320, CD38, CDC123, CDC25A, CDC25C, CDC27, CDC42BPG, CDC45, CDC6, CDCA2, CDCA3, CDCA5, CDCA8, CDCP1, CDIP1, CDK4, CDK5, CDK6, CDKN2A, CDKN2B, CDKN2C, CDT1, CEACAM1, CELSR3, CENPA, CENPF, CENPH, CENPI, CENPN, CENPP, CENPS, CENPX, CEP128, CEP170B, CEP250, CEP41, CERCAM, CFAP263, CFAP54, CFAP68, CHAC2, CHAF1A, CHCHD10, CHCHD2, CHCHD4, CHEK1, CHEK2, CHML, CHP1, CHPF, CHRNA10, CHST12, CHST15, CHTF18, CKAP2, CKAP2L, CKAP4, CKS1B, CKS2, CLCN2, CLDN12, CLDN7, CLIC5, CLN6, CLPP, CLPTM1L, CLSPN, CLTCL1, CLUH, CLYBL, CMSS1, CNBD2, CNIH1, CNKSR1, CNNM4, CNPY2, CNTNAP1, COA7, COBL, COL1A1, COL24A1, COL3A1, COL4A5, COMMD3, COMTD1, COPE, COQ8A, COX5A, COX6A1, COX6B1, COX7B, COX8A, COXFA4L2, CPAP, CPEB4, CPED1, CPTP, CRACD, CRACR2B, CRADD, CREB3L1, CREB3L2, CRELD2, CSMD1, CSNK1E, CSPG4, CTNNA3, CTSD, CTU1, CUEDC2, CUTA, CYC1, CYCS, CYP27B1, CYP3A5, CYP51A1, CYSTM1, DAD1, DAP3, DAPK3, DARS2, DBF4, DCBLD1, DCLRE1A, DCTPP1, DCUN1D5, DDIAS, DDOST, DDX10, DDX11, DDX21, DDX49, DDX54, DECR2, DENND2C, DEPDC1B, DESI1, DFFA, DHCR24, DHODH, DHRS11, DHX33, DIAPH3, DIO2, DISP2, DKC1, DLG5, DLGAP5, DMKN, DNAH14, DNAJB11, DNAJB9, DNAJC1, DNAJC25, DNAJC3, DNAJC5B, DNAJC6, DNAL1, DNASE2, DNMT3B, DNPH1, DOHH, DOK4, DOLK, DOLPP1, DOT1L, DPAGT1, DPH2, DPM2, DPM3, DST, DTD2, DTL, DTYMK, DUSP14, DUSP4, DYNC2I2, DYRK3, E2F1, E2F2, E2F7, EARS2, EBNA1BP2, EBP, EBPL, ECI1, ECM1, EDEM2, EDEM3, EEF1B2, EEF1E1, EEF1G, EEF2, EEF2KMT, EFNA3, EI24, EIF2AK3, EIF2S1, EIF2S2, EIF3A, EIF3C, EIF3I, EIF4EBP1, EIF5A, ELL, ELL2, ELMO3, ELOC, ELOVL6, EMC10, EMC3, EMC7, EME1, ENDOG, ENKD1, ENO1, ENTPD5, ENTPD6, ENTREP3, EPOP, EPRS1, EPS8L1, EPS8L2, ERBB2, ERCC6L, ERGIC1, ERGIC2, ERI2, ERLEC1, ERN1, ERP29, ESCO2, ESF1, ESPL1, ESR1, ESRRA, ESRRG, EXO1, EXOSC4, EXT1, EXTL2, EZH2, FABP5, FAM149A, FAM162A, FAM171A1, FAM174A, FAM174C, FAM185A, FAM20C, FAM216A, FAM234A, FAM3C, FAM50A, FANCE, FANCI, FARSA, FASN, FASTKD1, FASTKD4, FBH1, FBL, FBP1, FBXL13, FBXL6, FBXL8, FBXO41, FBXO43, FBXO45, FCGBP, FCGR2A, FCGR3A, FDPS, FDXACB1, FEN1, FGD4, FGFR3, FH, FHOD1, FKBP11, FKBP14, FKBP2, FKBP4, FKBPL, FLAD1, FNDC3A, FNDC3B, FOXK2, FOXM1, FOXP2, FOXRED2, FRK, FRZB, FSIP2, FTSJ1, FUZ, FXN, FZD2, FZD5, G6PC3, GABRR2, GADD45A, GADD45GIP1, GALE, GALK1, GALM, GALNT2, GAMT, GAN, GAPDH, GAR1, GAREM1, GARS1, GAS2, GBA1, GCN1, GCSH, GDE1, GEMIN5, GFER, GGCT, GGH, GINS1, GINS3, GINS4, GLA, GLCCI1, GLDC, GLRX2, GLT8D1, GMDS, GMNN, GNAS, GNL3, GNPNAT1, GOLIM4, GOLM1, GOLPH3L, GORASP2, GOT1, GOT2, GPATCH4, GPI, GPR35, GPR63, GPT2, GREB1, GRHL1, GRK4, GRPEL1, GSPT1, GSTM4, GTF3A, GTF3C1, GTF3C6, GTPBP4, GTSE1, GTSF1, GUSB, GZF1, H2AC11, H2AC25, H2AX, H2BC26, HAL, HARBI1, HASPIN, HAX1, HCN3, HDGF, HDHD3, HDLBP, HEATR3, HEPH, HEXIM2, HEY2, HGF, HIGD1A, HILPDA, HIPK2, HK2, HM13, HMBS, HMGA1, HMGN5, HMMR, HOMER3, HOOK2, HOXB4, HOXB7, HROB, HSCB, HSD17B10, HSD17B8, HSF4, HSP90AB1, HSP90B1, HSPA13, HSPA14, HSPA4L, HSPA5, HSPA9, HSPBP1, HSPD1, HSPE1, HYKK, HYLS1, HYOU1, IARS1, IARS2, ICAM5, ICMT, IDH2, IFI27, IFI27L1, IFI35, IFI6, IFNLR1, IFRD2, IFT81, IGF2BP2, IGF2BP3, IGSF8, IL15RA, IL17RE, IL1RN, IL20RB, ILDR2, ILF2, IMPA2, IMPDH1, IMPDH2, INAVA, INO80B, INSR, IPO13, IPO5, IQGAP3, IQSEC3, IRAK1, IRF4, ISCA1, ISG20L2, ISOC2, ITGA3, ITM2C, ITPK1, ITPRIPL1, ITPRIPL2, JCHAIN, JMJD4, JMJD8, JPT1, JTB, KATNB1, KCNJ15, KCNN3, KCP, KCTD3, KDELR1, KDELR2, KEAP1, KHK, KIAA1217, KIAA1549, KIAA2013, KIF11, KIF14, KIF15, KIF18B, KIF1C, KIF21A, KIF21B, KIF24, KIF2C, KIF4A, KIFC1, KIFC2, KLF5, KMT5C, KNSTRN, KPNA2, KPTN, KRTCAP2, LAGE3, LAMB3, LAMC1, LAMP5, LAMTOR2, LARP1, LARP1B, LAX1, LDHA, LDHB, LDLR, LDLRAD2, LENG9, LETM1, LGALS1, LGALS3, LGALS3BP, LGALSL, LIG3, LILRB3, LIMD1, LMAN2, LMNB2, LMO4, LNP1, LOC102724560, LOC112694756, LOC128125822, LONP1, LPCAT4, LRATD1, LRFN4, LRP4, LRP5, LRP8, LRPAP1, LRRC20, LRRC45, LRRC59, LRRCC1, LSM4, LSR, LTAP1, LYAR, LYSMD1, MACC1, MACIR, MAD2L1, MAGED1, MAGI2, MAGI3, MAGT1, MALL, MAN1A1, MANEA, MANEAL, MANF, MAP3K21, MAPK12, MAPKAPK2, MARS2, MARVELD2, MATCAP1, MAZ, MBD3, MCEE, MCM10, MCM2, MCM8, MCRIP2, MDH2, MDM2, MDP1, MECR, MEF2D, MEI1, MELK, MEST, MET, METTL1, MEX3A, MEX3D, MGAT2, MGLL, MICOS13, MIF, MINAR1, MIS18A, MIX23, MKI67, MKRN3, MLEC, MLLT11, MLST8, MMACHC, MMP15, MORF4L2, MPC1, MPDU1, MPG, MPND, MPST, MPZL2, MRM1, MRPL12, MRPL15, MRPL24, MRPL28, MRPL32, MRPL34, MRPL36, MRPL37, MRPL4, MRPL40, MRPL45, MRPL55, MRPL9, MRPS12, MRPS15, MRPS16, MRPS17, MRPS2, MRPS21, MRPS22, MRPS24, MRPS26, MRPS33, MRPS34, MRPS35, MRTO4, MSH5, MSMO1, MSR1, MSTO1, MTDH, MTERF3, MTFMT, MTFP1, MTHFD1, MTHFD1L, MTHFD2, MTLN, MTMR11, MTUS1, MTX1, MTX2, MUC1, MYBBP1A, MYBL2, MYC, MYDGF, MYG1, MYL6B, MYO10, MYO18B, MYO1D, MYO5C, MYORG, MYRF, MZB1, MZT2B, NAA20, NABP2, NACC1, NANS, NARF, NARS1, NAT14, NAXE, NCAM2, NCAPG, NCAPG2, NCAPH, NCBP2AS2, NCKAP1, NCLN, NDFIP2, NDUFA1, NDUFA11, NDUFA13, NDUFA3, NDUFA7, NDUFA8, NDUFAB1, NDUFB10, NDUFB11, NDUFB3, NDUFB5, NDUFB7, NDUFB9, NDUFS2, NDUFS6, NDUFS8, NDUFV3, NEB, NECAB3, NEDD4, NEIL3, NEK2, NELFE, NET1, NEU1, NEURL2, NFE2L1, NFIL3, NFXL1, NHP2, NHSL3, NIBAN2, NIPA2, NKAPD1, NLN, NME1, NME2, NME4, NMNAT1, NOC2L, NOC4L, NOCT, NOL10, NOL6, NOLC1, NOMO1, NOP14, NOP16, NOP56, NOS3, NPM1, NPM3, NQO1, NR2F6, NR6A1, NRARP, NRAS, NRG1, NRXN1, NT5DC2, NT5DC3, NTHL1, NUCB1, NUCLEOLIN, NUDT19, NUF2, NUFIP1, NXPE3, OAF, ODC1, ODR4, OGFOD3, OPLAH, ORAI2, ORC1, OS9, OSM, OSTC, OXR1, OXTR, P2RY6, P4HB, PA2G4, PABPC4, PABPC4L, PACSIN1, PADI2, PAFAH1B3, PAICS, PAK1IP1, PALB2, PAPPA2, PAQR4, PAQR6, PARD3, PARPBP, PBK, PBLD, PCCB, PCDH18, PCDHGB1, PCGF2, PCGF6, PCK2, PDAP1, PDCD11, PDCD5, PDE4A, PDF, PDHA1, PDIA3, PDIA4, PDIA5, PDIA6, PDK1, PDP2, PDSS1, PDXK, PDXP, PEDS1, PERP, PES1, PET117, PEX14, PFAS, PFDN2, PFDN6, PFKFB4, PFKM, PGAM5, PGAP2, PGBD5, PGD, PGRMC2, PHB1, PHB2, PHGDH, PHKA1, PHYH, PIAS4, PIF1, PIGW, PIGX, PIK3R2, PIM2, PINX1, PITPNM3, PKHD1, PKMYT1, PKP4, PLAGL2, PLCB1, PLCD3, PLCE1, PLCXD1, PLD3, PLEKHA6, PLEKHA8, PLEKHG4, PLEKHH1, PLEKHH3, PLK1, PLOD1, PLOD3, PLP2, PLXNA2, PM20D2, PMFBP1, PMVK, PNO1, PNPT1, POC1A, POF1B, POGLUT2, POLD1, POLD2, POLDIP2, POLN, POLQ, POLR1A, POLR1G, POLR2D, POLR2I, POLR2J, POLR2L, POLR3D, POLR3G, POP7, PPA1, PPAN, PPARGC1A, PPARGC1B, PPAT, PPFIA3, PPIA, PPIB, PPIF, PPIL1, PPM1G, PPP1R14B, PPP1R16A, PPP1R35, PRADC1, PRC1, PRDM1, PRDM15, PRDX2, PRDX4, PRDX5, PREB, PRELID1, PRKAR1B, PRKD2, PRLR, PRMT1, PRMT2IP, PRMT5, PROB1, PRPF31, PRR11, PRRG4, PSAT1, PSEN2, PSENEN, PSMA2, PSMB5, PSMB6, PSMB7, PSMC3, PSMC3IP, PSMC4, PSMD14, PSMD4, PSMG1, PSMG3, PSPH, PTCD1, PTDSS1, PTDSS2, PTGES3, PTGR2, PTK6, PTP4A3, PTPRD, PUS3, PUS7, PXMP2, PYCR1, PYCR3, PYGB, QPCTL, QSOX1, QTRT1, RAB28, RAB36, RAB3A, RAB3D, RAB5IF, RABAC1, RABEPK, RAD18, RAD23A, RAD54L, RAG1, RAN, RANBP1, RANGAP1, RAPGEFL1, RASD2, RAVER2, RBM28, RCAN1, RCC1, RCN3, RDH13, RDX, REC8, REEP4, RELN, REPIN1, REXO5, RHBDD3, RHPN2, RIMS2, RINT1, RIOX2, RITA1, RNASEH2A, RNF122, RNF157, RNF187, RNF26, RNFT2, ROMO1, ROR2, RPAP1, RPF2, RPL22L1, RPL29, RPL35, RPL36A, RPL39L, RPL4, RPL5, RPL7A, RPL8, RPLP0, RPN1, RPN2, RPP25, RPP25L, RPS10-NUDT3, RPS19, RPS2, RPS24, RPS5, RPS7, RPS8, RPUSD1, RPUSD2, RRAGD, RRBP1, RRM2, RRP1, RRP12, RRP15, RRP9, RRS1, RTN2, RUMY1, RUMY4, RUNX1T1, RUVBL1, RUVBL2, RWDD2B, SAC3D1, SACK1D, SACK1G, SACK1H, SACS, SAMD1, SAMD12, SAP30, SAPCD2, SATB2, SCAMP3, SCAND1, SCCPDH, SCD, SCIN, SCN2A, SCN3A, SCRIB, SDC1, SDCBP2, SDE2, SDF2L1, SDHAF3, SDHC, SEC11A, SEC11C, SEC23B, SEC24A, SEC61A1, SEC61B, SEC61G, SEC63, SECTM1, SEL1L, SELPLG, SEMA3C, SEMA3F, SEMA4A, SEMA4G, SEPHS1, SEPTIN3, SERBP1, SERINC2, SESN2, SF3B5, SFXN4, SGMS2, SGTA, SH2B2, SH3GLB2, SH3RF2, SHARPIN, SHMT2, SHROOM3, SIAE, SIGMAR1, SIPA1L2, SIX5, SKA1, SKA3, SLAMF7, SLC11A1, SLC12A8, SLC16A1, SLC16A14, SLC19A1, SLC19A2, SLC1A4, SLC1A5, SLC25A10, SLC25A15, SLC25A20, SLC25A22, SLC25A23, SLC25A3, SLC25A33, SLC25A39, SLC25A4, SLC25A5, SLC25A6, SLC26A2, SLC26A6, SLC27A4, SLC27A5, SLC29A1, SLC2A5, SLC31A1, SLC33A2, SLC35B1, SLC35B2, SLC35B4, SLC35C1, SLC35D4, SLC35F2, SLC37A4, SLC38A5, SLC39A14, SLC39A3, SLC39A4, SLC39A7, SLC39A8, SLC3A2, SLC41A2, SLC43A1, SLC44A1, SLC47A1, SLC4A2, SLC4A4, SLC50A1, SLC52A2, SLC5A6, SLC6A9, SLC7A1, SLC7A11, SLC7A5, SLC9A3, SLC9B2, SLCO1A2, SLCO4A1, SLIRP, SLX9, SMARCA4, SMG5, SMOC1, SMTN, SNAP47, SND1, SNRPC, SNRPD1, SNRPE, SORD, SOX12, SPAG4, SPAG5, SPATA18, SPATA24, SPATC1L, SPATS2, SPC24, SPC25, SPCS1, SPCS2, SPIRE2, SPMIP1, SPRED3, SPTBN2, SPTSSA, SQLE, SRI, SRM, SRPK2, SRPRA, SRPRB, SRXN1, SSBP1, SSR1, SSR2, SSR3, SSR4, SSRP1, ST3GAL6, ST6GALNAC4, STAP2, STBD1, STC1, STC2, STK33, STOML2, STRAP, STS, STT3A, STT3B, STX1A, STXBP6, SUB1, SUMF2, SURF4, SUV39H2, SYT1, TACC2, TAF1D, TAF4, TAF6L, TARS1, TAS1R3, TBC1D25, TBL3, TCF3, TEAD4, TECR, TENT5C, TERT, TET1, TFAP4, TFB2M, TFCP2L1, TFDP1, THAP4, THOP1, THTPA, THUMPD3, TICRR, TIMCC, TIMELESS, TIMM13, TIMM17A, TIMM17B, TIMM21, TIMM44, TIMM8A, TIMM8B, TK1, TKFC, TKT, TLCD2, TLE1, TLN2, TMC5, TMCO1, TMED1, TMED10, TMED2, TMED3, TMED9, TMEM101, TMEM120B, TMEM141, TMEM147, TMEM161A, TMEM184B, TMEM200A, TMEM201, TMEM205, TMEM208, TMEM214, TMEM236, TMEM258, TMEM38A, TMEM45A, TMEM63C, TMEM79, TMEM9, TMEM97, TMEM98, TMPRSS3, TMTC2, TMTC4, TMUB1, TNFRSF12A, TNFRSF17, TNPO2, TOB1, TOMM34, TOMM40, TOMM40L, TONSL, TOP1MT, TOP2A, TOR3A, TP53I3, TP53INP2, TP63, TPI1, TPRA1, TPRN, TPX2, TRAF7, TRAM1, TRAM2, TRAP1, TREM1, TRIAP1, TRIB1, TRIB3, TRIM28, TRIM36, TRIM46, TRIM9, TRIP13, TRIP6, TRMT61A, TROAP, TRPC6, TRPM2, TRPM4, TRPM6, TRUB2, TSHR, TSKU, TSLIG3A, TSPAN12, TSR1, TSR3, TST, TTC38, TTLL12, TUBA1C, TUBB3, TUBB4B, TUBG1, TUBG2, TUFM, TUFT1, TWNK, TXN, TXN2, TXNDC11, TXNDC12, TXNDC5, TYMS, TYW1B, UAP1, UBALD1, UBALD2, UBE2C, UBE2E3, UBE2J1, UBE2M, UBE2S, UBE2T, UCHL1, UCHL5, UCK2, UFC1, UGGT2, UNC13B, UQCC2, UQCC3, UQCC5, UQCRC1, UQCRH, UQCRQ, USP5, UTP14A, UTP3, UTP4, VARS1, VDAC1, VDR, VEGFA, VKORC1, VKORC1L1, VPS37B, WARS1, WDR12, WDR18, WDR24, WDR3, WDR31, WDR4, WDR43, WDR62, WDR83OS, WDR90, WFS1, WHRN, WIPI1, XBP1, XPOT, XRCC2, XYLB, YARS1, YBX1, YBX3, YIF1B, YIPF2, YRDC, YWHAG, ZBP1, ZBTB12, ZBTB38, ZBTB7B, ZC3HAV1L, ZDBF2, ZDHHC11, ZDHHC12, ZDHHC3, ZDHHC9, ZMPSTE24, ZMYND19, ZNF275, ZNF296, ZNF473, ZNF496, ZNF512B, ZNF526, ZNF593, ZNF595, ZNF598, ZNF692, ZNF768, ZNF774, ZNF775, ZNHIT1, ZNHIT2, ZWINT, ZYG11A

Column: BLOODA_ADV-2025-016180-mmc2.xlsx-6_UP-SYMBOL
Genes (1617): AARS1, AASDHPPT, ABCB9, ABHD11, ABHD14A, ABO, ACAA2, ACADS, ACADVL, ACAT1, ACBD7, ACOXL, ACSS2, ACTMAP, ACTN4, ACVR1B, ACVR2B, ACY1, ADA, ADAM22, ADGRL3, ADISSP, ADM, ADM5, ADPRHL1, AEN, AFMID, AGAP1, AGBL5, AHCY, AIG1, AIMP2, AIRIM, AK2, AKAP1, AKAP19, ALDH18A1, ALDH1B1, ALDH1L2, ALDOA, ALG1, ALG3, ALG9, ALKBH7, AMACR, AMPD1, ANAPC11, ANKLE1, ANKRD13B, ANKRD16, ANKRD20A1, ANKRD28, ANKRD34A, ANKRD37, ANKRD54, ANKRD9, ANLN, ANO7, ANPEP, AP1S1, APOL1, APOO, AQP3, ARF1, ARHGAP11A, ARHGAP11B, ARHGEF12, ARID3A, ARMC5, ARMC6, ARPC5L, ARV1, ASF1B, ASIC3, ASL, ASNS, ASPM, ATAD2, ATAD3A, ATAD3B, ATAD5, ATF4, ATG4A, ATIC, ATP13A1, ATP1B3, ATP2A2, ATP5F1A, ATP5F1B, ATP5F1C, ATP5F1D, ATP5IF1, ATP5MC1, ATP5MC3, ATP5ME, ATP5MF, ATP5MF-PTCD1, ATP5PF, ATP6AP1, ATP6V0B, ATP6V1F, ATP7B, ATP8B2, ATRAID, AUNIP, AUP1, AURKA, AURKAIP1, AURKB, AVEN, AVPI1, B3GALNT2, B3GNT5, B3GNT7, B4GALT2, B4GALT3, B4GAT1, B9D1, BAG1, BAIAP2L2, BATF2, BCAP31, BCAS1, BCS1L, BDKRB2, BEND3, BHLHA15, BIRC5, BLMH, BMI1, BMP1, BMP2, BMP8B, BOLA1, BOLA2, BOLA3, BOP1, BRCA1, BRSK1, BSCL2, BSG, BST2, BUB1, BUB1B, BUD23, BUD31, BYSL, BZW2, C11orf24, C11orf71, C15orf61, C17orf58, C19orf44, C19orf53, C1QBP, C1orf122, C1orf35, C1orf74, C20orf96, C21orf58, C2orf81, C3orf52, C4A, CA13, CA2, CACNB2, CACYBP, CADM1, CADPS, CALML4, CALR, CALU, CAMK2N1, CAMSAP2, CAMSAP3, CANT1, CANX, CAPN5, CARM1, CARNMT1, CASP10, CASTOR2, CAV1, CBR1, CBS, CBX2, CCDC112, CCDC117, CCDC124, CCDC137, CCDC138, CCDC150, CCDC163, CCDC34, CCDC47, CCDC51, CCDC78, CCDC85B, CCDC86, CCNA2, CCNE1, CCNE2, CCNF, CCR1, CCR2, CCSAP, CCT3, CCT4, CCT7, CCT8, CD151, CD320, CD38, CDC123, CDC25A, CDC25C, CDC27, CDC42BPG, CDC45, CDC6, CDCA2, CDCA3, CDCA5, CDCA8, CDCP1, CDIP1, CDK4, CDK5, CDK6, CDKN2A, CDKN2B, CDKN2C, CDT1, CEACAM1, CELSR3, CENPA, CENPF, CENPH, CENPI, CENPN, CENPP, CENPS, CENPX, CEP128, CEP170B, CEP250, CEP41, CERCAM, CFAP263, CFAP54, CFAP68, CHAC2, CHAF1A, CHCHD10, CHCHD2, CHCHD4, CHEK1, CHEK2, CHML, CHP1, CHPF, CHRNA10, CHST12, CHST15, CHTF18, CKAP2, CKAP2L, CKAP4, CKS1B, CKS2, CLCN2, CLDN12, CLDN7, CLIC5, CLN6, CLPP, CLPTM1L, CLSPN, CLTCL1, CLUH, CLYBL, CMSS1, CNBD2, CNIH1, CNKSR1, CNNM4, CNPY2, CNTNAP1, COA7, COBL, COL1A1, COL24A1, COL3A1, COL4A5, COMMD3, COMTD1, COPE, COQ8A, COX5A, COX6A1, COX6B1, COX7B, COX8A, COXFA4L2, CPAP, CPEB4, CPED1, CPTP, CRACD, CRACR2B, CRADD, CREB3L1, CREB3L2, CRELD2, CSMD1, CSNK1E, CSPG4, CTNNA3, CTSD, CTU1, CUEDC2, CUTA, CYC1, CYCS, CYP27B1, CYP3A5, CYP51A1, CYSTM1, DAD1, DAP3, DAPK3, DARS2, DBF4, DCBLD1, DCLRE1A, DCTPP1, DCUN1D5, DDIAS, DDOST, DDX10, DDX11, DDX21, DDX49, DDX54, DECR2, DENND2C, DEPDC1B, DESI1, DFFA, DHCR24, DHODH, DHRS11, DHX33, DIAPH3, DIO2, DISP2, DKC1, DLG5, DLGAP5, DMKN, DNAH14, DNAJB11, DNAJB9, DNAJC1, DNAJC25, DNAJC3, DNAJC5B, DNAJC6, DNAL1, DNASE2, DNMT3B, DNPH1, DOHH, DOK4, DOLK, DOLPP1, DOT1L, DPAGT1, DPH2, DPM2, DPM3, DST, DTD2, DTL, DTYMK, DUSP14, DUSP4, DYNC2I2, DYRK3, E2F1, E2F2, E2F7, EARS2, EBNA1BP2, EBP, EBPL, ECI1, ECM1, EDEM2, EDEM3, EEF1B2, EEF1E1, EEF1G, EEF2, EEF2KMT, EFNA3, EI24, EIF2AK3, EIF2S1, EIF2S2, EIF3A, EIF3C, EIF3I, EIF4EBP1, EIF5A, ELL, ELL2, ELMO3, ELOC, ELOVL6, EMC10, EMC3, EMC7, EME1, ENDOG, ENKD1, ENO1, ENTPD5, ENTPD6, ENTREP3, EPOP, EPRS1, EPS8L1, EPS8L2, ERBB2, ERCC6L, ERGIC1, ERGIC2, ERI2, ERLEC1, ERN1, ERP29, ESCO2, ESF1, ESPL1, ESR1, ESRRA, ESRRG, EXO1, EXOSC4, EXT1, EXTL2, EZH2, FABP5, FAM149A, FAM162A, FAM171A1, FAM174A, FAM174C, FAM185A, FAM20C, FAM216A, FAM234A, FAM3C, FAM50A, FANCE, FANCI, FARSA, FASN, FASTKD1, FASTKD4, FBH1, FBL, FBP1, FBXL13, FBXL6, FBXL8, FBXO41, FBXO43, FBXO45, FCGBP, FCGR2A, FCGR3A, FDPS, FDXACB1, FEN1, FGD4, FGFR3, FH, FHOD1, FKBP11, FKBP14, FKBP2, FKBP4, FKBPL, FLAD1, FNDC3A, FNDC3B, FOXK2, FOXM1, FOXP2, FOXRED2, FRK, FRZB, FSIP2, FTSJ1, FUZ, FXN, FZD2, FZD5, G6PC3, GABRR2, GADD45A, GADD45GIP1, GALE, GALK1, GALM, GALNT2, GAMT, GAN, GAPDH, GAR1, GAREM1, GARS1, GAS2, GBA1, GCN1, GCSH, GDE1, GEMIN5, GFER, GGCT, GGH, GINS1, GINS3, GINS4, GLA, GLCCI1, GLDC, GLRX2, GLT8D1, GMDS, GMNN, GNAS, GNL3, GNPNAT1, GOLIM4, GOLM1, GOLPH3L, GORASP2, GOT1, GOT2, GPATCH4, GPI, GPR35, GPR63, GPT2, GREB1, GRHL1, GRK4, GRPEL1, GSPT1, GSTM4, GTF3A, GTF3C1, GTF3C6, GTPBP4, GTSE1, GTSF1, GUSB, GZF1, H2AC11, H2AC25, H2AX, H2BC26, HAL, HARBI1, HASPIN, HAX1, HCN3, HDGF, HDHD3, HDLBP, HEATR3, HEPH, HEXIM2, HEY2, HGF, HIGD1A, HILPDA, HIPK2, HK2, HM13, HMBS, HMGA1, HMGN5, HMMR, HOMER3, HOOK2, HOXB4, HOXB7, HROB, HSCB, HSD17B10, HSD17B8, HSF4, HSP90AB1, HSP90B1, HSPA13, HSPA14, HSPA4L, HSPA5, HSPA9, HSPBP1, HSPD1, HSPE1, HYKK, HYLS1, HYOU1, IARS1, IARS2, ICAM5, ICMT, IDH2, IFI27, IFI27L1, IFI35, IFI6, IFNLR1, IFRD2, IFT81, IGF2BP2, IGF2BP3, IGSF8, IL15RA, IL17RE, IL1RN, IL20RB, ILDR2, ILF2, IMPA2, IMPDH1, IMPDH2, INAVA, INO80B, INSR, IPO13, IPO5, IQGAP3, IQSEC3, IRAK1, IRF4, ISCA1, ISG20L2, ISOC2, ITGA3, ITM2C, ITPK1, ITPRIPL1, ITPRIPL2, JCHAIN, JMJD4, JMJD8, JPT1, JTB, KATNB1, KCNJ15, KCNN3, KCP, KCTD3, KDELR1, KDELR2, KEAP1, KHK, KIAA1217, KIAA1549, KIAA2013, KIF11, KIF14, KIF15, KIF18B, KIF1C, KIF21A, KIF21B, KIF24, KIF2C, KIF4A, KIFC1, KIFC2, KLF5, KMT5C, KNSTRN, KPNA2, KPTN, KRTCAP2, LAGE3, LAMB3, LAMC1, LAMP5, LAMTOR2, LARP1, LARP1B, LAX1, LDHA, LDHB, LDLR, LDLRAD2, LENG9, LETM1, LGALS1, LGALS3, LGALS3BP, LGALSL, LIG3, LILRB3, LIMD1, LMAN2, LMNB2, LMO4, LNP1, LOC112694756, LONP1, LPCAT4, LRATD1, LRFN4, LRP4, LRP5, LRP8, LRPAP1, LRRC20, LRRC45, LRRC59, LRRCC1, LSM4, LSR, LTAP1, LYAR, LYSMD1, MACC1, MACIR, MAD2L1, MAGED1, MAGI2, MAGI3, MAGT1, MALL, MAN1A1, MANEA, MANEAL, MANF, MAP3K21, MAPK12, MAPKAPK2, MARS2, MARVELD2, MATCAP1, MAZ, MBD3, MCEE, MCM10, MCM2, MCM8, MCRIP2, MDH2, MDM2, MDP1, MECR, MEF2D, MEI1, MELK, MEST, MET, METTL1, MEX3A, MEX3D, MGAT2, MGLL, MICOS13, MIF, MINAR1, MIS18A, MIX23, MKI67, MKRN3, MLEC, MLLT11, MLST8, MMACHC, MMP15, MORF4L2, MPC1, MPDU1, MPG, MPND, MPST, MPZL2, MRM1, MRPL12, MRPL15, MRPL24, MRPL28, MRPL32, MRPL34, MRPL36, MRPL37, MRPL4, MRPL40, MRPL45, MRPL55, MRPL9, MRPS12, MRPS15, MRPS16, MRPS17, MRPS2, MRPS21, MRPS22, MRPS24, MRPS26, MRPS33, MRPS34, MRPS35, MRTO4, MSH5, MSMO1, MSR1, MSTO1, MT-ATP6, MT-ATP8, MT-CO1, MT-CO2, MT-CO3, MT-CYB, MT-ND1, MT-ND2, MT-ND4, MT-ND4L, MT-ND5, MT-ND6, MTDH, MTERF3, MTFMT, MTFP1, MTHFD1, MTHFD1L, MTHFD2, MTLN, MTMR11, MTUS1, MTX1, MTX2, MUC1, MYBBP1A, MYBL2, MYC, MYDGF, MYG1, MYL6B, MYO10, MYO18B, MYO1D, MYO5C, MYORG, MYRF, MZB1, MZT2B, NAA20, NABP2, NACC1, NANS, NARF, NARS1, NAT14, NAXE, NCAM2, NCAPG, NCAPG2, NCAPH, NCBP2AS2, NCKAP1, NCLN, NDFIP2, NDUFA1, NDUFA11, NDUFA13, NDUFA3, NDUFA7, NDUFA8, NDUFAB1, NDUFB10, NDUFB11, NDUFB3, NDUFB5, NDUFB7, NDUFB9, NDUFS2, NDUFS6, NDUFS8, NDUFV3, NEB, NECAB3, NEDD4, NEIL3, NEK2, NELFE, NET1, NEU1, NEURL2, NFE2L1, NFIL3, NFXL1, NHP2, NHSL3, NIBAN2, NIPA2, NKAPD1, NLN, NME1, NME2, NME4, NMNAT1, NOC2L, NOC4L, NOCT, NOL10, NOL6, NOLC1, NOMO1, NOMO2, NOP14, NOP16, NOP56, NOS3, NPM1, NPM3, NQO1, NR2F6, NR6A1, NRARP, NRAS, NRG1, NRXN1, NT5DC2, NT5DC3, NTHL1, NUCB1, NUCLEOLIN, NUDT19, NUF2, NUFIP1, NXPE3, OAF, ODC1, ODR4, OGFOD3, OPLAH, ORAI2, ORC1, OS9, OSM, OSTC, OXR1, OXTR, P2RY6, P4HB, PA2G4, PABPC4, PABPC4L, PACSIN1, PADI2, PAFAH1B3, PAICS, PAK1IP1, PALB2, PAPPA2, PAQR4, PAQR6, PARD3, PARPBP, PBK, PBLD, PCCB, PCDH18, PCDHGB1, PCGF2, PCGF6, PCK2, PDAP1, PDCD11, PDCD5, PDE4A, PDF, PDHA1, PDIA3, PDIA4, PDIA5, PDIA6, PDK1, PDP2, PDSS1, PDXK, PDXP, PEDS1, PERP, PES1, PET117, PEX14, PFAS, PFDN2, PFDN6, PFKFB4, PFKM, PGAM5, PGAP2, PGBD5, PGD, PGRMC2, PHB1, PHB2, PHGDH, PHKA1, PHYH, PIAS4, PIF1, PIGW, PIGX, PIK3R2, PIM2, PINX1, PITPNM3, PKHD1, PKMYT1, PKP4, PLAGL2, PLCB1, PLCD3, PLCE1, PLCXD1, PLD3, PLEKHA6, PLEKHA8, PLEKHG4, PLEKHH1, PLEKHH3, PLK1, PLOD1, PLOD3, PLP2, PLXNA2, PM20D2, PMFBP1, PMVK, PNO1, PNPT1, POC1A, POF1B, POGLUT2, POLD1, POLD2, POLDIP2, POLN, POLQ, POLR1A, POLR1G, POLR2D, POLR2I, POLR2J, POLR2L, POLR3D, POLR3G, POP7, PPA1, PPAN, PPARGC1A, PPARGC1B, PPAT, PPFIA3, PPIA, PPIB, PPIF, PPIL1, PPM1G, PPP1R14B, PPP1R16A, PPP1R35, PRADC1, PRC1, PRDM1, PRDM15, PRDX2, PRDX4, PRDX5, PREB, PRELID1, PRKAR1B, PRKD2, PRLR, PRMT1, PRMT2IP, PRMT5, PROB1, PRPF31, PRR11, PRRG4, PSAT1, PSEN2, PSENEN, PSMA2, PSMB5, PSMB6, PSMB7, PSMC3, PSMC3IP, PSMC4, PSMD14, PSMD4, PSMG1, PSMG3, PSPH, PTCD1, PTDSS1, PTDSS2, PTGES3, PTGR2, PTK6, PTP4A1, PTP4A3, PTPRD, PUS3, PUS7, PXMP2, PYCR1, PYCR3, PYGB, QPCTL, QSOX1, QTRT1, RAB28, RAB36, RAB3A, RAB3D, RAB5IF, RABAC1, RABEPK, RAD18, RAD23A, RAD54L, RAG1, RAN, RANBP1, RANGAP1, RAPGEFL1, RASD2, RAVER2, RBM28, RCAN1, RCC1, RCN3, RDH13, RDX, REC8, REEP4, RELN, REPIN1, REXO5, RHBDD3, RHPN2, RIMS2, RINT1, RIOX2, RITA1, RNASEH2A, RNF122, RNF157, RNF187, RNF26, RNFT2, ROMO1, ROR2, RPAP1, RPF2, RPL22L1, RPL29, RPL35, RPL36A, RPL39L, RPL4, RPL5, RPL7A, RPL8, RPLP0, RPN1, RPN2, RPP25, RPP25L, RPS10-NUDT3, RPS19, RPS2, RPS24, RPS5, RPS7, RPS8, RPUSD1, RPUSD2, RRAGD, RRBP1, RRM2, RRP1, RRP12, RRP15, RRP9, RRS1, RTN2, RUMY1, RUMY4, RUNX1T1, RUVBL1, RUVBL2, RWDD2B, SAC3D1, SACK1D, SACK1G, SACK1H, SACS, SAMD1, SAMD12, SAP30, SAPCD2, SATB2, SCAMP3, SCAND1, SCCPDH, SCD, SCIN, SCN2A, SCN3A, SCRIB, SDC1, SDCBP2, SDE2, SDF2L1, SDHAF3, SDHC, SEC11A, SEC11C, SEC23B, SEC24A, SEC61A1, SEC61B, SEC61G, SEC63, SECTM1, SEL1L, SELPLG, SEMA3C, SEMA3F, SEMA4A, SEMA4G, SEPHS1, SEPTIN3, SERBP1, SERINC2, SESN2, SF3B5, SFXN4, SGMS2, SGTA, SH2B2, SH3GLB2, SH3RF2, SHARPIN, SHMT2, SHROOM3, SIAE, SIGMAR1, SIPA1L2, SIX5, SKA1, SKA3, SLAMF7, SLC11A1, SLC12A8, SLC16A1, SLC16A14, SLC19A1, SLC19A2, SLC1A4, SLC1A5, SLC25A10, SLC25A15, SLC25A20, SLC25A22, SLC25A23, SLC25A3, SLC25A33, SLC25A39, SLC25A4, SLC25A5, SLC25A6, SLC26A2, SLC26A6, SLC27A4, SLC27A5, SLC29A1, SLC2A5, SLC31A1, SLC33A2, SLC35B1, SLC35B2, SLC35B4, SLC35C1, SLC35D4, SLC35F2, SLC37A4, SLC38A5, SLC39A14, SLC39A3, SLC39A4, SLC39A7, SLC39A8, SLC3A2, SLC41A2, SLC43A1, SLC44A1, SLC47A1, SLC4A2, SLC4A4, SLC50A1, SLC52A2, SLC5A6, SLC6A9, SLC7A1, SLC7A11, SLC7A5, SLC9A3, SLC9B2, SLCO1A2, SLCO4A1, SLIRP, SLX9, SMARCA4, SMG5, SMOC1, SMTN, SNAP47, SND1, SNRPC, SNRPD1, SNRPE, SORD, SOX12, SPAG4, SPAG5, SPATA18, SPATA24, SPATC1L, SPATS2, SPC24, SPC25, SPCS1, SPCS2, SPICE1, SPIRE2, SPMIP1, SPRED3, SPTBN2, SPTSSA, SQLE, SRI, SRM, SRPK2, SRPRA, SRPRB, SRXN1, SSBP1, SSR1, SSR2, SSR3, SSR4, SSRP1, ST3GAL6, ST6GALNAC4, STAP2, STBD1, STC1, STC2, STK33, STOML2, STRAP, STS, STT3A, STT3B, STX1A, STXBP6, SUB1, SUMF2, SURF4, SUV39H2, SYT1, TACC2, TAF1D, TAF4, TAF6L, TARS1, TAS1R3, TBC1D25, TBL3, TCF3, TEAD4, TECR, TENT5C, TERT, TET1, TFAP4, TFB2M, TFCP2L1, TFDP1, THAP4, THOP1, THTPA, THUMPD3, TICRR, TIMCC, TIMELESS, TIMM13, TIMM17A, TIMM17B, TIMM21, TIMM44, TIMM8A, TIMM8B, TK1, TKFC, TKT, TLCD2, TLE1, TLN2, TMC5, TMCO1, TMED1, TMED10, TMED2, TMED3, TMED9, TMEM101, TMEM120B, TMEM141, TMEM147, TMEM161A, TMEM184B, TMEM200A, TMEM201, TMEM205, TMEM208, TMEM214, TMEM236, TMEM258, TMEM38A, TMEM45A, TMEM63C, TMEM79, TMEM9, TMEM97, TMEM98, TMPRSS3, TMTC2, TMTC4, TMUB1, TNFRSF12A, TNFRSF17, TNPO2, TOB1, TOMM34, TOMM40, TOMM40L, TONSL, TOP1MT, TOP2A, TOR3A, TP53I3, TP53INP2, TP63, TPI1, TPRA1, TPRN, TPX2, TRAF7, TRAM1, TRAM2, TRAP1, TREM1, TRIAP1, TRIB1, TRIB3, TRIM28, TRIM36, TRIM46, TRIM9, TRIP13, TRIP6, TRMT61A, TROAP, TRPC6, TRPM2, TRPM4, TRPM6, TRUB2, TSHR, TSKU, TSLIG3A, TSPAN12, TSR1, TSR3, TST, TTC38, TTLL12, TUBA1C, TUBB3, TUBB4B, TUBG1, TUBG2, TUFM, TUFT1, TWNK, TXN, TXN2, TXNDC11, TXNDC12, TXNDC5, TYMS, TYW1B, UAP1, UBALD1, UBALD2, UBE2C, UBE2E3, UBE2J1, UBE2M, UBE2S, UBE2T, UCHL1, UCHL5, UCK2, UFC1, UGGT2, UNC13B, UQCC2, UQCC3, UQCC5, UQCRC1, UQCRH, UQCRQ, USP5, UTP14A, UTP3, UTP4, VARS1, VDAC1, VDR, VEGFA, VKORC1, VKORC1L1, VPS37B, WARS1, WDR12, WDR18, WDR24, WDR3, WDR31, WDR4, WDR43, WDR62, WDR83OS, WDR90, WFS1, WHRN, WIPI1, XBP1, XPOT, XRCC2, XYLB, YARS1, YBX1, YBX3, YIF1B, YIPF2, YRDC, YWHAG, ZBP1, ZBTB12, ZBTB38, ZBTB7B, ZC3HAV1L, ZDBF2, ZDHHC11, ZDHHC12, ZDHHC3, ZDHHC9, ZMPSTE24, ZMYND19, ZNF275, ZNF296, ZNF473, ZNF496, ZNF512B, ZNF526, ZNF593, ZNF595, ZNF598, ZNF692, ZNF768, ZNF774, ZNF775, ZNHIT1, ZNHIT2, ZWINT, ZYG11A
